Paper: PMC7695983
Gene lists read by software from the paper's tables and supplementary files (Rummagene). Names were converted to human gene symbols, whatever the organism studied; row order is not kept.

Column: mmc2.docx-0-Search_ID
Caption: Multimedia component 2
Genes (19): RPS13 RPS23 RPS21 RPS27 RPS17 RPS28 RPS16 RPS26 RPS20 PSMD1 RPS5 RPS29 HTR1E RPS25 RPS24 RPS15 FAU RPS18 RPS19
